Paper: PMC11518329
Source: Rummagene, which extracts columns of genes from supplementary tables. Genes are given as human symbols even where the study used another organism, and not in the table's order.

Column: tjb-48-05-290.nxml-Table_S1-Gene
Genes (6): B2M, GAPDH, POU5F1, SOX2, NANOG, RAB27A
